Paper: PMC12724052 (part 2 of 2)
Gene lists read by software from the paper's tables and supplementary files (Rummagene). Names were converted to human gene symbols, whatever the organism studied; row order is not kept.

Column: OBY-34-127-s004.xlsx-Ile-Gene_symbol; OBY-34-127-s004.xlsx-Val-Gene_symbol; OBY-34-127-s004.xlsx-Leu-Gene_symbol; OBY-34-127-s004.xlsx-ApoA1-Gene_symbol; OBY-34-127-s004.xlsx-ApoB-Gene_symbol
Genes (2246): A1BG A2M AAMDC AAMP AARS1 ABAT ABCA8 ABCE1 ABCF1 ABHD10 ABHD14B ABHD5 ABI3BP ABLIM1 ABRACL ACAA1 ACAA2 ACACA ACACB ACAD9 ACADL ACADM ACADS ACADSB ACADVL ACAP1 ACAT1 ACAT2 ACIN1 ACLY ACO1 ACO2 ACOT1 ACOT13 ACOT2 ACOT9 ACOX1 ACP1 ACP2 ACSF2 ACSL1 ACSL3 ACSL4 ACSS2 ACSS3 ACTB ACTL6A ACTN1 ACTN4 ACTR10 ACTR1A ACTR2 ACTR3 ACY1 ACYP2 ADD1 ADD2 ADD3 ADH1A ADH1B ADH1C ADH4 ADH5 ADHFE1 ADIPOQ ADIRF ADISSP ADK ADO ADPRS ADRM1 ADSL ADSS2 AEBP1 AFDN AFG3L2 AFM AGFG1 AGL AGO2 AGPAT2 AGRN AGT AHCY AHCYL1 AHNAK AHNAK2 AHSA1 AHSG AHSP AIDA AIF1 AIF1L AIFM1 AIFM2 AIMP1 AIMP2 AIP AK1 AK2 AK3 AK4 AKAP12 AKR1A1 AKR1B1 AKR1C1 AKR1C2 AKR1C3 AKR1D1 AKR7A2 AKT2 ALAD ALDH16A1 ALDH1A1 ALDH1A2 ALDH1A3 ALDH1B1 ALDH1L1 ALDH2 ALDH3A2 ALDH4A1 ALDH5A1 ALDH6A1 ALDH7A1 ALDH9A1 ALDOA ALDOB ALDOC ALOX15 ALYREF AMBP AMDHD2 ANG ANK1 ANK2 ANKFY1 ANO6 ANP32A ANP32B ANP32E ANPEP ANXA1 ANXA11 ANXA3 ANXA4 ANXA5 ANXA6 ANXA7 ANXA8 ANXA8L1 AOC3 AOX1 AP1B1 AP2A2 AP2B1 AP2M1 AP3B1 APBB1IP APCS APEH APEX1 APIP APMAP APOA1 APOA2 APOA4 APOB APOC1 APOC2 APOC3 APOD APOE APOH APOL1 APOL2 APOM APPL1 APRT AQP1 ARCN1 ARF4 ARG1 ARHGAP1 ARHGDIA ARHGDIB ARIH1 ARL3 ARL6IP1 ARL6IP5 ARMC1 ARPC1A ARPC1B ARPC2 ARPC3 ARPC4 ARPC5 ARPIN ARPP19 ARRB1 ARSA ASAH1 ASPA ASPH ASPN ASS1 ATE1 ATG3 ATIC ATL3 ATOX1 ATP1A1 ATP1B1 ATP1B3 ATP2A2 ATP2B4 ATP5F1A ATP5F1B ATP5F1C ATP5F1D ATP5IF1 ATP5ME ATP5MF ATP5MG ATP5MK ATP5PB ATP5PD ATP5PF ATP5PO ATP6V0D1 ATP6V1A ATP6V1H ATRN ATXN3 AUH AZGP1 B2M BABAM1 BAG3 BAG6 BANF1 BASP1 BAX BCAM BCAP29 BCAP31 BCAT1 BCAT2 BCHE BCKDHA BCL2L13 BDH2 BGN BHMT BID BIN1 BKGD BLMH BLOC1S2 BLVRA BLVRB BOLA2 BPGM BPHL BPNT1 BRCC3 BROX BSG BST1 BST2 BTD BTF3 BTF3L4 BTNL9 BUB3 BZW1 C11orf68 C11orf96 C12orf57 C1QB C1QBP C1QC C1R C1RL C1S C1orf174 C1orf198 C2 C3 C4A C4B C4BPA C5 C6 C7 C8A C8B C8G C8orf82 C9 CA1 CA2 CA3 CA4 CAB39 CACNA2D1 CACYBP CADM3 CALB2 CALD1 CALM3 CALML5 CALR CALU CAMK1 CAMK1D CAMK2D CAND1 CANX CAP1 CAP2 CAPG CAPN1 CAPN2 CAPNS1 CAPRIN1 CAPZA1 CAPZA2 CAPZB CARHSP1 CARM1 CARS1 CASP1 CAST CAT CAV1 CAV2 CAVIN1 CAVIN2 CAVIN3 CBR1 CBR3 CBR4 CBX1 CBX3 CCAR2 CCDC124 CCDC25 CCDC50 CCDC6 CCS CCT2 CCT3 CCT4 CCT5 CCT6A CCT7 CCT8 CD109 CD14 CD151 CD163 CD163L1 CD200 CD248 CD276 CD300LG CD34 CD36 CD44 CD47 CD59 CD63 CD74 CD81 CD9 CD93 CD99 CD99L2 CDC37 CDC40 CDC42 CDC42EP4 CDH11 CDH13 CDH5 CDIPT CDK4 CDK5RAP3 CDKN2C CDV3 CELF2 CERT1 CES1 CES2 CETN2 CFB CFD CFHR2 CFI CFL1 CFL2 CFP CHCHD3 CHCHD4 CHID1 CHMP1A CHMP2B CHMP4B CHMP5 CHP1 CIAO1 CIRBP CISD1 CKAP4 CKB CKM CKMT1A CKMT2 CLEC3B CLIC1 CLIC2 CLIC3 CLIC4 CLIC5 CLINT1 CLIP1 CLIP2 CLNS1A CLTA CLTB CLTC CLU CLYBL CMA1 CMBL CMC4 CMPK1 CNBP CNDP1 CNDP2 CNN1 CNN2 CNN3 CNOT12 CNP CNPY2 CNPY3 CNPY4 CNRIP1 CNTFR COA6 COBLL1 COL14A1 COL15A1 COL18A1 COL1A1 COL1A2 COL4A1 COL4A2 COL6A1 COL6A2 COL6A3 COLEC12 COMMD9 COMT COPA COPB1 COPB2 COPE COPG1 COPS2 COPS3 COPS4 COPS5 COPS6 COPS7A COPS7B COPS8 COPZ1 COQ3 COQ6 COQ7 COQ9 CORO1A CORO1B CORO1C COTL1 COX17 COX4I1 COX5A COX5B COX6B1 COX6C COX7A2 COX7C COXFA4 CP CPA3 CPB2 CPM CPN1 CPN2 CPNE1 CPNE2 CPNE3 CPPED1 CPQ CPS1 CPSF6 CPT1A CPT2 CPVL CRABP2 CRAT CREG1 CRELD1 CRELD2 CRIP1 CRIP2 CRISP3 CRK CRKL CROCC CRP CRYAB CRYL1 CRYZ CRYZL1 CS CSAD CSDE1 CSE1L CSNK2B CSPG4 CSRP1 CSRP2 CST3 CSTB CTBP1 CTNNA1 CTNNB1 CTNND1 CTSA CTSB CTSC CTSD CTSG CTSH CTSL CTSS CTSZ CTTN CUL2 CUTA CYB5A CYB5B CYB5R1 CYB5R2 CYB5R3 CYBB CYBRD1 CYC1 CYCS CYGB CYRIB CZIB DAB2 DAG1 DAP DARS1 DAZAP1 DBI DBN1 DBNL DBT DCD DCLK1 DCN DCPH1 DCPS DCTD DCTN1 DCTN2 DCTN3 DCUN1D1 DCUN1D3 DCXR DDAH1 DDAH2 DDB1 DDI2 DDOST DDRGK1 DDX1 DDX17 DDX39B DDX46 DECR1 DEK DENR DES DFFA DGLUCY DHRS1 DHRS11 DHRS4 DHRS7 DHX9 DIABLO DLAT DLD DLG1 DLGAP4 DLST DMTN DNAH3 DNAH8 DNAJA1 DNAJA2 DNAJB1 DNAJB2 DNAJC8 DNM2 DNPEP DNPH1 DPP3 DPP4 DPP7 DPT DPY30 DPYD DPYS DPYSL2 DPYSL3 DSTN DUSP3 DUT DYNC1H1 DYNC1I2 DYNC1LI2 DYNLL1 DYNLL2 DYNLT1 DYNLT3 ECH1 ECHDC1 ECHDC3 ECHS1 ECI1 ECI2 ECM1 EDF1 EEA1 EEF1B2 EEF1D EEF1G EEF2 EFEMP1 EFEMP2 EFHD2 EFNB1 EFTUD2 EGFR EHD1 EHD2 EHD4 EIF2A EIF2B2 EIF2S1 EIF2S2 EIF3A EIF3B EIF3D EIF3E EIF3F EIF3G EIF3H EIF3I EIF3J EIF3K EIF3L EIF3M EIF4A1 EIF4A2 EIF4A3 EIF4B EIF4E EIF4EBP2 EIF4G1 EIF4G2 EIF4H EIF5 EIF6 EIPR1 ELAVL1 ELOB ELOC EMD EML1 EML2 EML3 EML4 ENAH ENDOD1 ENG ENO1 ENO2 ENO3 ENOPH1 ENSA ENTPD1 EOGT EPB41 EPB41L2 EPB41L3 EPB42 EPHX1 EPHX2 EPRS1 EPS15 EPS15L1 ERAP1 ERH ERLEC1 ERLIN2 ERO1A ERP29 ERP44 ESAM ESD ESYT1 ESYT2 ETFA ETFB ETFDH ETHE1 EWSR1 EXOC5 EXOC8 EZR F10 F11R F13A1 F2 FABP1 FABP3 FABP4 FABP5 FAF1 FAH FAM107B FAM114A1 FAM120A FAM162A FASN FBLN1 FBLN2 FBLN5 FBN1 FBN2 FBP1 FCGRT FDPS FDX1 FDXR FERMT2 FERMT3 FETUB FGA FGB FGF1 FGG FH FHL1 FIS1 FKBP10 FKBP1A FKBP2 FKBP3 FKBP4 FKBP5 FKBP7 FKBP9 FLNA FLNB FLNC FLOT1 FLOT2 FMOD FN1 FN3K FN3KRP FNTA FNTB FOLR2 FSCN1 FSTL1 FTH1 FTL FTO FUBP1 FUCA1 FUS FYCO1 G3BP1 G6PD GAA GALK1 GALM GALT GAMT GANAB GAPDH GART GAS1 GATD3 GATM GBE1 GC GCA GCDH GCHFR GCLC GCLM GCSH GDI1 GDI2 GET3 GFUS GGCT GGT5 GIMAP1 GIMAP4 GLA GLB1 GLDC GLG1 GLIPR2 GLO1 GLOD4 GLRX GLRX3 GLRX5 GLUL GLYAT GMFB GMFG GMPPB GMPR GMPR2 GNAI1 GNAI2 GNAI3 GNAQ GNAS GNB1 GNB2 GNB4 GNG11 GNG12 GNG2 GNG5 GNG7 GNPDA1 GNPDA2 GNS GORASP2 GOT1 GOT2 GPC6 GPD1 GPD1L GPD2 GPI GPLD1 GPNMB GPS1 GPT GPX1 GPX3 GPX4 GRB2 GRHPR GRN GSDME GSPT1 GSR GSS GSTK1 GSTM1 GSTM2 GSTM3 GSTM4 GSTM5 GSTO1 GSTP1 GSTT1 GSTZ1 GUK1 GYG1 GYG2 GYPA GYPC H1-0 H1-10 H1-2 H1-3 H1-4 H1-5 H4C1 H6PD HAAO HABP2 HACD2 HACL2 HADH HADHA HADHB HAGH HARS1 HBA1 HBB HBD HBQ1 HBZ HCFC1 HCLS1 HDDC2 HDDC3 HDGF HDGFL2 HDHD2 HDHD3 HDLBP HEBP1 HEBP2 HEPACAM HEXA HEXB HGS HIBADH HIBCH HINT1 HINT2 HINT3 HK1 HK3 HLA-A HLA-B HLA-DPA1 HLA-DRA HLA-DRB1 HMBS HMGB2 HMGCL HMGN1 HMGN2 HMGN3 HMGN4 HNMT HNRNPA0 HNRNPA2B1 HNRNPA3 HNRNPAB HNRNPC HNRNPD HNRNPDL HNRNPF HNRNPH1 HNRNPH2 HNRNPH3 HNRNPK HNRNPL HNRNPM HNRNPR HNRNPU HNRNPUL1 HNRNPUL2 HP HP1BP3 HPRT1 HPX HRG HSD17B10 HSD17B12 HSD17B4 HSD17B8 HSDL2 HSP90AA1 HSP90AB1 HSP90B1 HSPA12A HSPA12B HSPA2 HSPA4 HSPA5 HSPA6 HSPA8 HSPA9 HSPB1 HSPB6 HSPB7 HSPD1 HSPE1 HSPG2 HTATSF1 HTRA2 HUWE1 HYI HYOU1 IAH1 IARS2 ICAM1 IDE IDH1 IDH2 IDH3A IFI16 IFI30 IFI35 IFIT3 IGBP1 IGFALS IGFBP4 IGFBP6 IGFBP7 IGLL5 IL18 IL33 ILF2 ILF3 ILK IMMT IMPA1 IMPDH2 INF2 IPO5 IPO7 IQGAP1 ISCA2 ISLR ISOC1 ISOC2 IST1 ISYNA1 ITGA1 ITGA5 ITGA6 ITGA7 ITGAV ITGB1 ITGB2 ITGB3 ITGB5 ITIH1 ITIH2 ITIH3 ITIH4 ITIH5 IVD JCHAIN JUP KANK2 KANK3 KARS1 KCTD12 KDSR KGD4 KHDRBS1 KHSRP KIF5B KLKB1 KMT2A KNG1 KPNA4 KPNB1 KRT18 KTN1 KYAT3 L3HYPDH LACTB LACTB2 LAMA2 LAMA4 LAMA5 LAMB1 LAMB2 LAMC1 LAMP1 LAMP2 LAMTOR1 LAMTOR2 LAMTOR3 LAMTOR5 LANCL1 LANCL2 LAP3 LASP1 LCN2 LCP1 LDHA LDHB LDHD LETM1 LGALS1 LGALS3 LGALS3BP LGMN LHPP LIMA1 LIMCH1 LIMS1 LIN7C LIPE LMAN1 LMAN2 LMCD1 LMNA LMNB1 LMNB2 LMOD1 LNPEP LONP1 LPA LPCAT1 LPP LRG1 LRP1 LRPAP1 LRPPRC LRRC59 LRRFIP1 LRRN4 LRRN4CL LSAMP LSM2 LSM3 LSM4 LSM5 LSM6 LSM7 LSM8 LSP1 LSS LTA4H LTBP2 LUM LXN LYPLA1 LYPLA2 LYPLAL1 LYVE1 LYZ LZIC LZTFL1 M6PR MACROH2A1 MAL2 MAN2B1 MAN2C1 MANF MAOA MAOB MAP1B MAP1S MAP2K1 MAP3K20 MAP4 MAP4K4 MAP7D1 MAPK1 MAPK14 MAPK3 MAPRE1 MAPT MARCKS MARCKSL1 MAT2A MAT2B MATR3 MB MBNL1 MBP MCAM MCCC1 MCCC2 MCEE MCFD2 MCTS1 MDH1 MDH2 ME1 ME2 ME3 MECP2 MESD METAP2 METTL26 MFAP4 MFAP5 MGARP MGLL MGMT MGST1 MGST3 MIF MIF4GD MIX23 MLEC MLYCD MMAB MMRN2 MMUT MPC2 MPDU1 MPI MPP1 MPST MRAS MRC1 MRC2 MRGPRF MRPL12 MSLN MSN MSRA MSRB2 MSRB3 MT-ATP6 MT-ATP8 MT-CO2 MT1F MT2A MTAP MTARC1 MTARC2 MTCH2 MTDH MTHFD1 MTHFS MTPN MTURN MUSTN1 MVP MXRA7 MYADM MYCBP MYDGF MYH10 MYH11 MYH9 MYL1 MYL11 MYL6 MYL9 MYLK MYO1C MYOF MZB1 NACA NAE1 NAGA NAGK NAMPT NANS NAP1L1 NAP1L4 NAPA NAPG NAPRT NARS1 NASP NAXD NAXE NCF2 NCKAP1 NDRG1 NDRG2 NDUFA10 NDUFA13 NDUFA5 NDUFA7 NDUFA8 NDUFA9 NDUFAB1 NDUFAF2 NDUFB1 NDUFB10 NDUFB8 NDUFB9 NDUFS1 NDUFS2 NDUFS3 NDUFS6 NDUFS8 NDUFV1 NDUFV2 NECTIN2 NEDD8 NEGR1 NEK9 NENF NES NEXN NFU1 NGFR NHERF1 NHERF2 NHLRC2 NIBAN1 NID1 NID2 NIF3L1 NIPSNAP2 NIPSNAP3A NIPSNAP3B NIT1 NIT2 NME1 NME3 NMT1 NMT2 NNMT NNT NOL3 NOLC1 NONO NOP56 NPC2 NPEPL1 NPEPPS NPLOC4 NPM1 NPTN NQO1 NQO2 NRIP2 NRP1 NSF NSFL1C NT5C NT5DC1 NT5E NTM NUBP1 NUCB1 NUCB2 NUCKS1 NUCLEOLIN NUDC NUDCD1 NUDCD2 NUDT14 NUDT21 NUDT3 NUDT5 NUDT9 NUMA1 NUP37 NUP43 NUP93 NUTF2 OAT OCIAD1 OGA OGDH OGN OLA1 OLFML1 OLFML3 OPA1 OPLAH OPTN ORM1 ORM2 OSTF1 OTUB1 OXCT1 OXSM OXSR1 P4HB PA2G4 PABPC1 PABPC4 PABPN1 PACSIN2 PAFAH1B1 PAFAH1B2 PAFAH1B3 PAICS PAIP1 PAK2 PALLD PALM PALM2AKAP2 PALMD PAPLN PARK7 PARP1 PARVA PAWR PAXX PBDC1 PBLD PBXIP1 PC PCBD1 PCBP1 PCBP2 PCCA PCCB PCDH1 PCK1 PCK2 PCMT1 PCNA PCNP PCOLCE PCYOX1 PCYT2 PDAP1 PDCD10 PDCD4 PDCD5 PDCD6 PDCD6IP PDCL PDE12 PDGFRB PDHA1 PDHB PDHX PDIA3 PDIA4 PDIA6 PDLIM1 PDLIM2 PDLIM3 PDLIM4 PDLIM5 PDLIM7 PDXK PEA15 PEBP1 PECAM1 PEF1 PEPD PEX14 PEX19 PF4 PFAS PFDN1 PFDN2 PFDN4 PFDN5 PFDN6 PFKL PFKM PFKP PFN1 PFN2 PGAM1 PGAM2 PGD PGGT1B PGK1 PGLS PGLYRP2 PGM1 PGM2 PGM3 PGM5 PGRMC1 PGRMC2 PHB1 PHB2 PHF5A PHGDH PHLDB1 PHPT1 PHYHD1 PHYKPL PI16 PICALM PIN1 PIN4 PIP PIP4K2A PIR PITHD1 PITPNA PITPNB PITRM1 PKM PLCD1 PLD3 PLEC PLG PLIN1 PLIN3 PLIN4 PLOD3 PLP2 PLPBP PLPP1 PLS3 PLTP PLVAP PLXDC2 PLXNB2 PML PMPCA PMVK PNP PNPLA2 PNPO PODN PODXL POFUT1 POGLUT3 PON1 PON2 POR PPA1 PPA2 PPBP PPCS PPIA PPIB PPIF PPIL1 PPIL3 PPL PPM1A PPM1B PPM1F PPM1G PPP1CA PPP1CB PPP1CC PPP1R12A PPP1R12C PPP1R14A PPP1R1A PPP1R1B PPP1R7 PPP2CA PPP2CB PPP2R1A PPP2R2A PPP3CA PPP3CB PPP3R1 PPP5C PPP6C PPP6R3 PPT1 PRCP PRDX1 PRDX2 PRDX3 PRDX4 PRDX5 PRDX6 PRELP PREP PRKAR1A PRKAR2A PRKAR2B PRKCSH PRKDC PRMT1 PRMT5 PRNP PROC PROCR PROS1 PRPF19 PRPF40A PRPF8 PRXL2A PSAP PSAT1 PSIP1 PSMA1 PSMA2 PSMA3 PSMA4 PSMA5 PSMA6 PSMA7 PSMB1 PSMB10 PSMB2 PSMB3 PSMB4 PSMB5 PSMB6 PSMB7 PSMB8 PSMB9 PSMC1 PSMC2 PSMC3 PSMC4 PSMC5 PSMC6 PSMD1 PSMD10 PSMD11 PSMD12 PSMD13 PSMD14 PSMD2 PSMD3 PSMD4 PSMD5 PSMD6 PSMD7 PSMD8 PSMD9 PSME1 PSME2 PSMF1 PTBP1 PTER PTGDS PTGES2 PTGES3 PTGFRN PTGIS PTGR1 PTGR2 PTGS1 PTK2 PTK7 PTMA PTMS PTP4A2 PTPA PTPN11 PTPN6 PTPRC PTRHD1 PUF60 PURA PURB PWP1 PXN PYCARD PYGB PYGL PYGM PYM1 PZP QDPR QKI QPRT RAB10 RAB14 RAB18 RAB1A RAB1B RAB21 RAB23 RAB2A RAB35 RAB5A RAB5B RAB5C RAB7A RAB8A RAB8B RACK1 RAD23A RAD23B RAD50 RAI14 RALA RALY RAN RANBP1 RANBP2 RANBP3 RAP1A RAP1B RARS1 RBBP4 RBBP7 RBBP9 RBM3 RBM8A RBMX RBP1 RBP4 RBP7 RBPMS RBX1 RCN1 RCN2 RCN3 RDX RECQL REEP5 RENBP RETREG3 RETSAT REXO2 RFTN1 RGCC RGN RGS10 RHOA RHOB RHOC RIDA RMDN1 RNASE1 RNASE4 RNASET2 RNH1 RNPEP RO60 RPA1 RPA2 RPA3 RPE RPL10A RPL11 RPL12 RPL13 RPL13A RPL14 RPL15 RPL17 RPL18 RPL18A RPL22 RPL23A RPL24 RPL27 RPL28 RPL29 RPL3 RPL30 RPL34 RPL35A RPL36 RPL37A RPL38 RPL4 RPL5 RPL6 RPL7 RPL7A RPL8 RPL9 RPLP1 RPLP2 RPN1 RPN2 RPRD1B RPS10 RPS11 RPS12 RPS13 RPS14 RPS15 RPS15A RPS16 RPS17 RPS18 RPS19 RPS2 RPS20 RPS21 RPS25 RPS28 RPS3 RPS3A RPS4X RPS5 RPS6 RPS7 RPS8 RPS9 RPSA RRAS RRAS2 RRBP1 RRM2B RSU1 RTCB RTN1 RTN3 RTN4 RTRAF RUVBL1 RUVBL2 S100A1 S100A10 S100A11 S100A13 S100A16 S100A4 S100A6 S100A8 S100A9 S100B SAA1 SAA4 SACM1L SAE1 SAFB SAMHD1 SAR1A SARNP SART3 SBDS SCAMP2 SCARB2 SCCPDH SCD SCFD1 SCIN SCLY SCO1 SCOC SCP2 SCRN1 SCRN2 SCRN3 SDC2 SDCBP SDHA SDHB SEC13 SEC22B SEC23A SEC31A SEC61B SEH1L SELENBP1 SELENOF SELENOM SELL SEPHS1 SEPTIN10 SEPTIN11 SEPTIN7 SEPTIN8 SEPTIN9 SERBP1 SERPINA1 SERPINA3 SERPINA4 SERPINA6 SERPINA7 SERPINB1 SERPINB6 SERPINB9 SERPINC1 SERPIND1 SERPINF1 SERPINF2 SERPING1 SERPINH1 SETD7 SF1 SF3A3 SF3B1 SF3B2 SF3B3 SF3B5 SFN SFPQ SFRP1 SFXN3 SGCD SGTA SH3BGRL SH3BGRL2 SH3BGRL3 SH3D19 SH3GLB1 SH3KBP1 SHFL SHMT1 SHMT2 SIRT2 SIRT5 SKIC8 SKP1 SLC16A1 SLC16A2 SLC16A7 SLC19A3 SLC1A5 SLC25A1 SLC25A11 SLC25A20 SLC25A24 SLC25A3 SLC25A5 SLC25A6 SLC2A1 SLC2A4 SLC35A4 SLC3A2 SLC4A1 SLC7A10 SLIRP SLMAP SMC1A SMC3 SMS SMYD5 SNAP23 SNAP29 SNCA SNCG SND1 SNRNP70 SNRPA SNRPA1 SNRPD1 SNRPD2 SNRPD3 SNRPF SNTB2 SNU13 SNX1 SNX12 SNX18 SNX2 SNX3 SNX5 SNX6 SOD1 SOD2 SOD3 SORBS1 SORBS2 SORBS3 SORD SORT1 SPAG9 SPARC SPARCL1 SPATS2L SPCS2 SPECC1 SPON1 SPR SPRYD4 SPTA1 SPTAN1 SPTB SPTBN1 SQOR SRI SRM SRP14 SRP19 SRP72 SRP9 SRRT SRSF1 SRSF10 SRSF11 SRSF2 SRSF3 SRSF4 SRSF6 SRSF7 SSB SSBP1 SSH3 SSR1 SSR4 STAB1 STAM STAT1 STAT3 STAT5B STAT6 STAU1 STBD1 STEAP4 STIP1 STMN1 STOM STRAP STRN3 STT3A STUB1 STX12 STX4 STX7 STXBP1 SUB1 SUCLA2 SUCLG1 SUCLG2 SUGT1 SUMF2 SUMO1 SUMO2 SUMO3 SUOX SURF4 SUSD2 SWAP70 SYAP1 SYNCRIP SYNE2 SYNGR2 SYNJ2BP SYNM SYNPO2 SYPL1 SZRD1 TACC2 TAF15 TAGLN TAGLN2 TALDO1 TANGO2 TAPBP TARDBP TARS1 TATDN1 TAX1BP3 TBC1D13 TBCA TBCB TCEA1 TCEAL3 TCOF1 TCP1 TECR TES TF TFAM TFG TGFB1I1 TGFBI TGM2 TGOLN2 THEM6 THOP1 THRAP3 THUMPD1 THY1 THYN1 TIAL1 TIMCC TIMM10 TIMM10B TIMM13 TIMM8A TIMM9 TIMP1 TJP1 TJP2 TKFC TKT TLN1 TLN2 TMED10 TMED2 TMED4 TMED7 TMED9 TMEM109 TMEM119 TMEM205 TMEM43 TMLHE TMOD1 TMOD2 TMOD3 TMPO TMSB4X TMT1A TMX1 TMX3 TMX4 TNFAIP8 TNPO1 TNS1 TNS2 TNXB TOLLIP TOM1 TOMM70 TOR1AIP1 TP53I3 TPD52 TPD52L2 TPI1 TPM1 TPM2 TPM3 TPM4 TPP1 TPP2 TPPP TPPP3 TPR TPT1 TRA2B TRAPPC3 TRARG1 TRIM25 TRIM28 TRIOBP TRIP10 TRIP6 TRMT112 TSLIG3B TSN TSNAX TSPAN9 TSPO TST TSTD1 TTC1 TTC38 TTLL12 TTN TTR TUBA1A TUBA1C TUBA4A TUBB TUBB2A TUBB4B TUBB6 TUBB8 TUFM TWF2 TXN TXN2 TXNDC12 TXNDC17 TXNDC5 TXNL1 TXNRD1 TXNRD2 TYMP U2AF2 UBA1 UBA2 UBA3 UBA5 UBA6 UBA7 UBAC1 UBAP2L UBE2H UBE2K UBE2L3 UBE2M UBE2O UBE2V1 UBE2V2 UBE2Z UBQLN1 UBQLN2 UBXN1 UCHL1 UCHL3 UFC1 UFD1 UFM1 UGDH UGGT1 UGP2 UPF1 UQCR10 UQCRB UQCRC1 UQCRC2 UQCRH UQCRQ UROD USO1 USP14 USP5 USP7 USP9X UTRN VAC14 VAMP2 VAMP3 VAMP5 VAMP8 VAPA VAPB VARS1 VASP VAT1 VBP1 VCAN VCL VCP VDAC1 VDAC2 VIM VKORC1L1 VPS26A VPS26B VPS28 VPS29 VPS35 VSIG4 VSIR VTA1 VTI1B VTN VWA1 VWF WARS1 WASL WDFY1 WDR1 XPNPEP1 XPO1 XRCC5 XRCC6 YAP1 YBX1 YBX3 YES1 YKT6 YOD1 YWHAB YWHAE YWHAG YWHAH YWHAQ YWHAZ ZPR1 ZRANB2 ZYX

Column: OBY-34-127-s007.xlsx-Visceral_adipocyte_size-gene; OBY-34-127-s007.xlsx-BMI-gene; OBY-34-127-s007.xlsx-Waist_circumference-gene
Genes (22): ACADS ADH1B AK2 ALDH6A1 ANXA8 CNN3 DDX39B GCDH GGCT ORM1 OXCT1 PAK2 PCK2 PGRMC2 PLIN1 PLIN4 PRNP RTN4 STX7 SYNCRIP SYNGR2 UBXN1
